Paper: PMC12186377
Source: Rummagene, which extracts columns of genes from supplementary tables. Genes are given as human symbols even where the study used another organism, and not in the table's order.

Column: 12014_2025_Article_9547.nxml-Table_1-Gene_Symbol; 12014_2025_9547_MOESM1_ESM.docx-0-1
Genes (5): B2M, DPP4, LRP1, LYVE1, CD248

Column: 12014_2025_Article_9547.nxml-Table_2-Gene_Symbol; 12014_2025_9547_MOESM3_ESM.docx-0-1
Genes (11): CHMP4A, CD109, PFN1, CSTA, FABP5, LCN2, FLNA, CD93, CTSC, FSTL4, YWHAE
